Paper: PMC12605210
Source: Rummagene, which extracts columns of genes from supplementary tables. Genes are given as human symbols even where the study used another organism, and not in the table's order.

Column: Image7.pdf-0-Macro_GPNMB_NAV2
Genes (10): APOE BCL2A1 CXCL2 CXCL3 CXCL8 FCER1A FCGR3A GPNMB IL1B LGALS3

Column: Image7.pdf-0-clusterIL1A
Genes (16): CCL13 CCL18 CCL4 CD163 CXCL2 CXCL8 CXCL9 FOLR2 GPNMB IRF1 MERTK MRC1 MSR1 SOCS3 STAB1 TNF

Column: Image8.pdf-4-CXCL3
Genes (7): DNAJB4 DUSP2 DUSP5 EGR1 HBEGF HES1 IER2

Column: Table1.xlsx-Table_S1-Unnamed_6
Genes (777): A2M ABCA8 ABCC9 ABI3BP ACAP1 ACKR1 ACSL4 ACTA2 ACTG2 ACTN1 ACTN4 ADAMTS1 ADAP2 ADCY3 ADCYAP1 ADD3 ADGRB3 ADGRE2 ADGRE5 ADGRF5 ADGRL4 ADIRF AEBP1 AHR AIF1 AKNA AKR1C2 ALCAM ALDH1A1 ALDH1A2 ALOX5 ALOX5AP AMPD1 ANGPT2 ANGPTL1 ANK2 ANK3 ANKRD44 ANO1 ANO2 ANXA1 AOC3 AP1S2 APBB1IP APOD APOE AQP3 AREG ARHGAP15 ARHGAP18 ARHGAP26 ARHGAP29 ARHGDIB ARL4C ASAP1 ASTN2 ATP1A2 ATP8B1 AVPR1A BACE2 BAG3 BCL11B BICC1 BIRC3 BMP2K BMP5 BTG1 BTK C11orf96 C1QA C1QB C1QC C1QTNF1 C1R C1S C1orf198 C3 C5AR1 CACYBP CADM1 CADM2 CADM3 CALCRL CALD1 CAPG CASQ2 CAV1 CAVIN2 CCDC3 CCDC80 CCL14 CCL2 CCL3 CCL3L1 CCL4 CCL5 CCN2 CCN5 CCSER1 CD14 CD163 CD2 CD247 CD27 CD3D CD3E CD44 CD48 CD52 CD53 CD68 CD69 CD74 CD79A CD82 CD83 CD84 CD86 CD8A CD9 CD93 CD96 CDC42SE2 CDH13 CDH19 CEMIP2 CFD CFH CHL1 CHORDC1 CHRDL1 CHRM3 CILP CKB CLDN5 CLEC10A CLEC14A CLEC2B CLIC4 CLMN CLPTM1L CLSTN2 CLU CMA1 CNN1 CNOT6L COBL COL14A1 COL18A1 COL1A1 COL1A2 COL28A1 COL3A1 COL4A5 COL4A6 COL6A1 COL6A2 COL6A3 COL9A3 COMP CORO1A COXFA4 COXFA4L2 CPA3 CPE CPEB4 CPM CRELD2 CREM CRIP1 CRYAB CSF1R CSF2RB CSGALNACT1 CSRP1 CSRP2 CST7 CTNNBL1 CTSB CTSD CTSG CTSK CTSS CTSZ CXCL12 CXCL14 CXCL3 CXCL8 CXCR4 CYBA CYBB CYBRD1 CYTIP CYYR1 DAB2 DACT3 DAG1 DBNDD2 DCN DDIT4 DERL3 DES DMD DNAJA4 DNAJB1 DNASE1L3 DOCK4 DOCK5 DOCK8 DOK2 DPT DST DSTN DUSP2 EAF2 ECRG4 ECSCR EDNRA EDNRB EFHD1 EFNB2 EGFL7 EHBP1 ELF1 EMCN EML4 ENG ENTPD1 EPAS1 EPS8 ERBB3 ERG ESAM ETS1 ETS2 EVI2B EXOC6 EZR F13A1 FBLIM1 FBLN1 FBLN2 FBLN5 FCER1A FCER1G FCGR2A FCGR2B FCRL5 FHL1 FHL2 FHL5 FIGN FILIP1L FKBP11 FKBP2 FKBP4 FLNA FLNB FLNC FLRT2 FLT1 FMN1 FOLR2 FRMD4A FRMD4B FRMD5 FRZB FSTL1 FSTL3 FXYD1 FYB1 FYN GAS1 GAS7 GATA2 GCSAML GFRA1 GFRA3 GIMAP4 GIMAP7 GLCCI1 GLUL GMPPB GNG11 GNG7 GPM6A GPM6B GPNMB GPR155 GPR183 GPR65 GPX3 GRB10 GREB1L GRIK2 GSN GUCY1A1 GUCY1A2 GUCY1B1 GZMA GZMH GZMK H1-10 HCST HDC HECA HERPUD1 HGF HLA-DMA HLA-DMB HLA-DOB HLA-DPA1 HLA-DPB1 HLA-DQA1 HLA-DQA2 HLA-DQB1 HLA-DRA HLA-DRB1 HLA-DRB5 HLA-E HPGD HPGDS HSD11B1 HSH2D HSP90B1 HSPA12A HSPA1A HSPA1B HSPA6 HSPB7 HSPD1 HSPE1 HSPH1 HYAL2 ICAM3 ID4 IER5 IFI27 IFI30 IFITM1 IFITM2 IFNG IGF1 IGFBP5 IGFBP6 IGFBP7 IGFLR1 IGLL5 IKZF1 IL18R1 IL2RG IL32 IL33R IL7R INPP4B IQGAP2 IRAG1 ISG20 ISLR ITGA1 ITGA6 ITGA7 ITGA8 ITGAL ITGB2 ITGB4 ITGB8 ITK ITM2C ITPR2 JAG1 JAML JCHAIN JSRP1 KCNAB1 KCNE4 KCNMA1 KCNMB1 KCNMB4 KCTD12 KIT KLF2 KLF6 KLHL6 KLRB1 KRT13 KRT19 KRT4 KRT5 L1CAM LAIR1 LAMA2 LAMA3 LAPTM5 LAT2 LAX1 LBH LCK LCP1 LDB2 LDB3 LGI4 LGMN LHFPL6 LILRB5 LIMCH1 LIME1 LMO4 LMOD1 LMTK1 LPAR1 LPP LRP1 LST1 LTB LTBP2 LTBP4 LUM LYVE1 LYZ MAF MAFB MAGI1 MAL MANF MAOB MAP3K20 MARCHF1 MARCKS MATN2 MBOAT7 MCAM MECOM MEGF9 MEI1 MFAP4 MFAP5 MGLL MGP MGST1 MLPH MMP2 MMRN1 MMRN2 MPEG1 MPZ MRC1 MRC2 MRGPRF MS4A2 MS4A4A MS4A6A MS4A7 MSR1 MSRB3 MT1A MT1E MT1F MT1G MT1M MT1X MTHFD2 MUSTN1 MXRA5 MXRA8 MYC MYDGF MYH11 MYH9 MYL6 MYL9 MYLK MYO1B MYOC MYOCD MYOT MYRIP MZB1 NCAM1 NCAM2 NCF4 NCOR2 NDRG2 NEGR1 NET1 NEURL1B NEXN NFATC2 NGFR NHERF2 NKG7 NKRF NLGN4X NOSTRIN NOTCH3 NPNT NPTX2 NR2F2 NR4A2 NR4A3 NRN1 NRXN1 NRXN3 NTM OLFML3 P2RY14 PABPC4 PAG1 PALLD PALM2AKAP2 PALMD PARM1 PARP8 PAWR PCDH20 PCDH9 PCOLCE PCOLCE2 PCSK2 PDE3A PDE5A PDE7A PDGFRA PDGFRL PDK1 PDLIM3 PDLIM7 PDZRN4 PECAM1 PELI1 PGM5 PI16 PID1 PIM2 PIP4K2A PLAC9 PLAT PLCB4 PLCG2 PLCXD3 PLEK PLEKHG1 PLIN2 PLN PLP1 PLPP1 PLPP3 PLPP5 PLVAP PMEPA1 PMP22 PODN PODXL POSTN POU2AF1 POU2F2 PPP1R12A PPP1R12B PPP1R14A PPP1R15A PPP2R5C PRDM1 PRDX4 PRELP PRIMA1 PRKCH PRKG1 PRNP PROCR PRSS23 PRUNE2 PTGER4 PTGS1 PTGS2 PTN PTPRB PTPRC PTPRM PTPRZ1 QKI RAB27B RAC2 RALGAPA2 RALGPS2 RAMP1 RAMP3 RAPGEF4 RAPGEF5 RARRES1 RASD1 RASGEF1C RASGRP3 RASL12 RBM47 RBP7 RBPJ RBPMS RCAN1 RCAN2 REL RELN RERG RERGL RGCC RGS1 RGS13 RGS16 RGS2 RGS5 RHEX RHOB RHOH RNASE1 RNASE4 RNASE6 RNASET2 RND3 RRAD RRBP1 RUNX3 S100A8 S100A9 S100B SAMHD1 SAMSN1 SAT1 SBSPON SCARA5 SCD SCN7A SDC1 SDF2L1 SEC11C SEC61B SEL1L3 SELENOK SELENOP SELENOS SEMA3B SEMA3C SERP1 SERPINF1 SERPING1 SFRP1 SFRP2 SFRP4 SGK1 SH3RF1 SIGLEC6 SIPA1L2 SKAP1 SLAMF7 SLC18A2 SLC35F1 SLC38A1 SLC40A1 SLC7A2 SLC8A1 SLC9A9 SLCO2B1 SLIT2 SLITRK6 SLPI SMAP2 SMTN SNAP23 SOCS3 SOD3 SORBS1 SORBS2 SORCS1 SOX10 SOX18 SOX2 SOX6 SPAG4 SPARC SPCS1 SPCS2 SPCS3 SPEG SPOCK2 SPON2 SPRED1 SRGN SSR4 ST6GAL1 ST6GALNAC3 STAB1 STARD13 STAT4 STC1 STEAP4 STIMATE-MUSTN1 STK17A STK17B STK4 STOX2 STX3 SYK SYNE2 SYNM SYNPO2 SYT11 SYTL2 SYTL3 TAGAP TAGLN TAP1 TBXAS1 TCEAL3 TCEAL4 TCIM TEK TENM3 TENT5A TENT5C TESPA1 TGFBI TGFBR2 TGM2 THEMIS THSD4 THY1 TIMP2 TIMP3 TINAGL1 TLL1 TM4SF1 TMC3 TMEM176A TMEM176B TNF TNFAIP3 TNFRSF17 TNIK TNS1 TP53INP1 TPD52 TPM1 TPM2 TPPP3 TPSAB1 TPSB2 TPST2 TSC22D3 TSPAN7 TTLL7 TUBA1A TUBA4A TXNDC11 TXNDC5 TYROBP UBE2J1 VAMP8 VCAN VCL VIT VSIG4 VWA1 VWA5A VWF WDR1 WWTR1 XBP1 XKR4 YPEL5 ZBP1 ZC3HAV1 ZEB2 ZFAND2A ZFHX4 ZFPM2 ZNF331 ZNF521 ZNF536 ZSWIM6

Column: Table1.xlsx-Table_S5-Table_S5_Gene_sets
Genes (20): CCL5 CCR7 CD300E CD40 CD86 CXCL10 CXCL11 CXCL9 IDO1 IL1A IL1B IL6 INHBA IRF1 IRF5 KYNU MARCO TNF TNIP3 VCAN

Column: Table1.xlsx-Table_S5-Unnamed_1
Genes (35): CCL13 CCL17 CCL18 CCL20 CCL22 CCL24 CCL4 CD276 CLEC7A CTSA CTSB CTSC CTSD EGF FASLG FN1 IL10 IL4R IRF4 LYVE1 MMP14 MMP19 MMP9 MSR1 TGFB1 TGFB2 TGFB3 TNFSF12 TNFSF8 VEGFA VEGFB VEGFC VEGFD VTCN1 WNT7B

Column: Table1.xlsx-Table_S5-Unnamed_2
Genes (47): ACKR2 ACKR3 ACKR4 AGER CD163 CD163L1 CD36 CD5 CD5L CD6 CFI COLEC12 CXCL16 DMBT1 ENDOU ENPP1 ENPP2 HHIPL1 LGALS3BP LOXL2 LOXL3 LOXL4 LRP1 MARCO MEGF10 MSR1 PGBD1 PRG4 PRSS12 SCARA3 SCARA5 SCARB1 SCARB2 SCARF1 SCARF2 SCART1 SSC4D SSC5D STAB1 STAB2 TMPRSS13 TMPRSS15 TMPRSS2 TMPRSS3 TMPRSS4 TMPRSS5 VTN

Column: Table1.xlsx-Table_S5-Unnamed_3
Genes (25): CCND2 CCNE1 CD44 CXCR4 E2F3 EDN1 EZH2 FGF18 FGFR1 FYN HEY1 ITGAV JAG1 JAG2 MMP9 NOTCH1 PDGFA PTK2 SPP1 STC1 TNFAIP6 TYMP VAV2 VCAN VEGFA
